Source: Rummagene, which extracts columns of genes from supplementary tables. Genes are given as human symbols even where the study used another organism, and not in the table's order.

Genes (11): ACTR2 RBBP4 VAMP2 SMAD4 RPS27 LY86 MYL6 TSPAN2 CKAP4 CDK2 KPNB1
Column: BMRI2021-6905985.nxml--Gene_name
Caption: hub genes. The hub genes and their |GS|, MM, and degrees are shown in **Table 1**  Hub genes in modulesLY86ACTR2SMAD4CKAP4CDK2KPNB1RBBP4RPS27TSPAN2MYL6VAMP2

Paper: PMC7811416
